Paper: PMC13107992
Source: Rummagene, which extracts columns of genes from supplementary tables. Genes are given as human symbols even where the study used another organism, and not in the table's order.

Column: iovs-67-4-52_s003.xlsx-补充表-known_site
Genes (30): SEC31A, LRBA, ZC3H13, MIB1, COP1, XPO1, SEC63, RBM39, WDR37, STAG1, KMT2C, BIRC6, RHOBTB3, ANKRD13C, HP1BP3, TTBK2, LARP4, DENND4A, PPP6R3, PCCA, PTPN12, UBA2, USP3, PDS5A, PTK2, HOOK3, RERE, SENP6, TUT4, PICALM
